Paper: PMC12292082
Gene lists read by software from the paper's tables and supplementary files (Rummagene). Names were converted to human gene symbols, whatever the organism studied; row order is not kept.

Column: biomimetics-10-00445.nxml-Table_2-No
Genes (10): F10, ATP5PF, F12, F9, F5, F2, F11, F8, F3, F7

Column: biomimetics-10-00445.nxml-Table_4-Functions
Genes (12): F2, F8, PIPOX, KLK15, ATP5PF, F3, F10, F5, F12, F11, F9, F7
